Paper: PMC9222197
Source: Rummagene, which extracts columns of genes from supplementary tables. Genes are given as human symbols even where the study used another organism, and not in the table's order.

Column: cells-11-01938.nxml--Gene
Caption: were cut into strips at the molecular weight of the corresponding primary antibodies (see **Table 2**)  List of antibodies for evaluating organelle-specific marker proteins used to evaluate organelle separation via differential centrifugation in LOPIT-DC workflow. All the antibodies listed (with the exception of the antibody to detect the PM marker) were kindly provided by Professor Lilley’s lab at the University of Cambridge (Department of Biochemistry)ENO1STX6ATP1A1CARLHIST1H2AGEEA1LAMP1FBLLMNACOX4I1
Genes (13): COQ8B, DHTKD1, ERAL1, GADD45GIP1, GFM2, IBA57, MRPL11, MRPL38, MRPS9, MTERF3, MTG1, NADK2, TFB1M

Column: cells-11-01938.nxml--Gene_Name
Genes (9): ATP1A1, COX4I1, EEA1, ENO1, FBL, H2AC11, LAMP1, LMNA, STX6
